Paper: PMC8039029
Source: Rummagene, which extracts columns of genes from supplementary tables. Genes are given as human symbols even where the study used another organism, and not in the table's order.

Column: 41416_2020_1237_MOESM1_ESM.docx-0-Gene
Caption: per million mapped reads (RPKM) method. In total, 51 annotated esterase genes (Supplementary Table **S1**)  Supplemental material
Genes (51): NLGN1, UCHL5, ACHE, NLGN4Y, NXPE1, PAFAH2, BCHE, SIAE, UCHL1, PAFAH1B2, C1S, NCEH1, OVCA2, PON3, PCED1A, PON1, UCHL3, CES3, ABHD10, NXPE3, CES4A, BPHL, NLGN4X, ASPG, ESD, PCED1B, IAH1, CTLA4, GZMB, PON2, NLGN2, NLGN3, LIPA, GZMA, AADAC, ABHD13, CPED1, PNPLA4, CES2, NXPE4, CES5A, CASD1, IL17A, PNPLA6, CES1, PAFAH1B3, NXPE2, GZMH, USP4, CEL, PLA2G7

Column: 41416_2020_1237_MOESM1_ESM.docx-1-Gene
Caption: per million mapped reads (RPKM) method. In total, 51 annotated esterase genes (Supplementary Table **S1**)  Supplemental material
Genes (7): GZMA, PAFAH1B3, NXPE3, OVCA2, USP4, SIAE, PCED1B
